Paper: PMC12049843
Gene lists read by software from the paper's tables and supplementary files (Rummagene). Names were converted to human gene symbols, whatever the organism studied; row order is not kept.

Column: mmc2.xlsx-Supplementary_Table_1_Cluster_m-gene
Genes (1992): AAK1, AASDHPPT, ABCA1, ABHD12, ABHD5, ABI1, ABI2, ABL2, ABLIM1, ABLIM3, ABRACL, ABTB2, ACADVL, ACER2, ACSL5, ACSM3, ACTB, ACTG1, ACTN1, ACTN4, ACVR2B, ADAM12, ADAM19, ADAM23, ADAM32, ADAM9, ADAMTS1, ADAMTS16, ADAMTS5, ADAMTS6, ADCY2, ADGRA3, ADGRF1, ADGRG1, ADGRG6, ADGRL2, ADGRL3, ADIRF, ADK, ADM, ADRM1, ADSL, AEBP2, AFDN, AFF1, AFF4, AFP, AGAP1, AGPAT2, AGPAT4, AGR2, AHNAK, AHNAK2, AHSG, AKAP12, AKAP13, AKAP6, AKIRIN2, AKR1B1, AKT3, ALB, ALCAM, ALDH1A2, ALDOA, ALKBH7, ALOX5, ALPK3, AMBRA1, AMD1, AMIGO2, AMOT, AMOTL1, AMOTL2, ANGPTL4, ANK3, ANKLE2, ANKRD1, ANKRD11, ANKRD17, ANKRD50, ANKS1A, ANKUB1, ANO6, ANOS1, ANP32A, ANP32B, ANXA1, ANXA11, ANXA2, ANXA3, ANXA4, ANXA5, AOPEP, AP1S1, APBB2, APEX1, APLP2, APOA1, APOA2, APOE, APP, AQP3, AR, AREG, ARF4, ARF5, ARGLU1, ARHGAP17, ARHGAP21, ARHGAP23, ARHGAP24, ARHGAP42, ARHGAP5, ARHGDIB, ARHGEF3, ARID1B, ARID2, ARID3A, ARID4B, ARID5B, ARIH1, ARL15, ARL2, ARL4A, ARL5A, ARL6IP5, ARLN, ARPC1A, ARPC2, ASAH1, ASAP1, ASAP2, ASCC3, ASNS, ASPH, ASTN2, ATF3, ATF4, ATG101, ATP11A, ATP1B1, ATP1B3, ATP2B1, ATP2B4, ATP5F1A, ATP5F1B, ATP5F1C, ATP5F1D, ATP5F1E, ATP5IF1, ATP5MC1, ATP5MC2, ATP5MC3, ATP5ME, ATP5MF, ATP5MG, ATP5MJ, ATP5MK, ATP5PB, ATP5PD, ATP5PF, ATP5PO, ATP6V0B, ATP8A2, ATRX, ATXN1, ATXN2, ATXN7L3B, AUTS2, B2M, B3GNT3, BACE2, BACH1, BACH2, BAG3, BAIAP2L1, BAMBI, BASP1, BAX, BAZ2B, BBLN, BCAM, BCAR3, BCAS1, BCAS3, BCAT2, BCL11A, BCL2L1, BCL7A, BDNF, BEND7, BEX2, BEX3, BEX4, BICD1, BID, BIRC3, BLMH, BLOC1S1, BLOC1S6, BMP1, BMP2, BMPER, BMPR2, BNIP3, BNIPL, BPGM, BRD2, BRD3, BRK1, BTBD9, BTG1, BTG2, C11orf96, C12orf75, C19orf33, C1orf21, C21orf91, C2orf72, C3, C3orf52, C5orf24, C6orf141, CA10, CAB39, CAB39L, CACNA1C, CACNA2D1, CALD1, CALM1, CALM2, CALR, CALU, CAMK1D, CAMK2N1, CAP1, CAPG, CAPN2, CAPS, CARMIL1, CARS1, CASK, CAST, CAT, CAV1, CAV2, CAVIN1, CAVIN3, CBLB, CBX1, CBX5, CCDC186, CCDC200, CCDC3, CCDC50, CCDC69, CCDC91, CCN1, CCN2, CCND1, CCND2, CCNG2, CCNL1, CCNY, CCNYL1, CCR7, CCSER1, CD151, CD24, CD276, CD44, CD55, CD59, CD63, CD69, CD9, CD96, CD99, CDA, CDC14A, CDC34, CDC42EP1, CDC42EP3, CDC42EP5, CDH11, CDH13, CDH2, CDH3, CDK14, CDK17, CDK4, CDK6, CDKN1A, CDKN1C, CDKN2A, CDKN2B, CDS1, CDV3, CDYL, CEACAM6, CEBPB, CEBPD, CEMIP2, CENPX, CEP170, CEP350, CERCAM, CERS6, CERT1, CFAP36, CFAP97, CFL1, CFLAR, CHCHD2, CHCHD5, CHD2, CHD3, CHD4, CHD6, CHD9, CHMP1B, CHMP2A, CHMP4A, CHPF, CHRM3, CHST11, CHURC1, CIB1, CIRBP, CITED2, CITED4, CKB, CLASP1, CLDN3, CLDN4, CLDN6, CLIC1, CLIC3, CLIC4, CLIC6, CLIP1, CLOCK, CLSTN2, CLTB, CLU, CMIP, CMTM7, CNBD1, CNGA1, CNKSR3, CNN1, CNN2, COBLL1, COL14A1, COL17A1, COL18A1, COL1A2, COL25A1, COL27A1, COL2A1, COL3A1, COL4A1, COL4A2, COL4A5, COL4A6, COL5A1, COL9A3, COMMD3, COMMD6, COMMD7, COMP, COMT, COP1, COPRS, COPS9, CORO1C, COTL1, COX14, COX16, COX5B, COX6A1, COX6B1, COX6C, COX7C, COX8A, COXFA4, COXFA4L3, CPA4, CPA6, CPE, CPNE8, CRABP2, CREB3L2, CREB5, CRIM1, CRLF1, CROT, CRPPA, CRY1, CRYBG1, CSNK1E, CSRP1, CST1, CST3, CST6, CSTB, CTBP2, CTDNEP1, CTNNA3, CTNNB1, CTPS1, CTSA, CTSC, CTSD, CTSL, CTSV, CXCL1, CXCL2, CXCL3, CXCL8, CYB5A, CYB5R4, CYBA, CYP2J2, CYSTM1, DAAM1, DACH1, DAP, DAPK1, DAPK3, DAPP1, DBI, DBN1, DCBLD1, DCBLD2, DCDC2, DCXR, DDAH1, DDAH2, DDB2, DDIT3, DDIT4, DDT, DDX17, DDX21, DDX24, DDX39B, DENND2D, DENND4A, DGKH, DGKZ, DHFR, DHRS2, DIAPH1, DIAPH3, DIP2C, DKK1, DLC1, DLG1, DLGAP1, DLK1, DLX5, DMAC1, DMD, DMKN, DNAAF9, DNAJC15, DNTTIP2, DOCK1, DOCK3, DOCK4, DOCK5, DPCD, DPP4, DPYSL3, DRAM1, DSC1, DSC2, DSC3, DSG2, DSP, DST, DSTN, DTNA, DTNB, DUSP1, DUSP14, DUSP16, DUSP4, DUSP5, DYNLT3, DYRK1A, ECE1, ECPAS, EDN1, EEF1A1, EEF1A2, EEF1B2, EEF1D, EFNA5, EGF, EGFR, EGLN3, EHF, EID1, EIF2S2, EIF3E, EIF3F, EIF3J, EIF3K, EIF4A1, EIF4A2, EIF4B, EIF4EBP1, EIF4G3, EIF5, ELF3, ELK3, ELL2, ELOB, ELOC, EMID1, EMP1, EMP2, EMP3, ENAH, ENC1, ENDOD1, ENO1, EPAS1, EPCAM, EPHA2, EPHA4, EPHB2, EPHB6, EPHX3, EPM2AIP1, ERBIN, ERC1, ERO1A, ERRFI1, ESRRG, ESYT2, ETFB, ETS2, ETV1, ETV6, EVL, EVPL, EXOC4, EXOC6B, EXPH5, EXT1, EYA4, EZR, F5, FAAP20, FABP5, FAM107B, FAM114A1, FAM13A, FAM162A, FAM168A, FAM3D, FAM89B, FARP1, FAT1, FAT3, FBL, FBLIM1, FBN1, FBN2, FBXL17, FBXL2, FBXL7, FBXO11, FBXO2, FBXW7, FCRLB, FDFT1, FEM1C, FERMT1, FERMT2, FGD4, FGF12, FGF13, FGFR1, FGFR2, FHIP1A, FHL2, FILIP1L, FJX1, FKBP10, FKBP1A, FLNA, FLNB, FLNC, FLRT2, FLT1, FMC1-LUC7L2, FMNL2, FN1, FNBP1, FNBP1L, FNDC3B, FOS, FOSB, FOXC1, FOXN3, FOXP1, FRAS1, FRMD4B, FRMD5, FRMD6, FRMPD4, FRY, FRYL, FSCN1, FSTL1, FSTL3, FTH1, FUS, FUT9, FXYD3, FXYD5, FXYD6, GAB2, GABARAPL1, GABRE, GADD45A, GADD45B, GAL, GALM, GALNT1, GALNTL6, GAMT, GAPDH, GAREM1, GATD3, GBF1, GCN1, GCSH, GDF15, GEM, GFPT1, GFRA1, GGCT, GGPS1, GHR, GIPC1, GJA1, GJA4, GJB3, GJB6, GLI3, GLIS1, GLIS3, GLRX, GLS, GLTP, GLUL, GNA14, GNAI1, GNB1, GOLIM4, GPC1, GPC3, GPC5, GPC6, GPR15LG, GPR176, GPR87, GPRC5A, GPS2, GPX1, GRAMD2B, GRB10, GRHL1, GRHL2, GRIK2, GRIP1, GRM7, GRN, GSN, GSPT1, GSTA4, GSTM3, GSTO1, GSTP1, GTF2I, GTPBP4, GUCY1A2, GULP1, H2AJ, H2AZ1, H2AZ2, H3-3A, H3-3B, H4C3, HACD2, HACD3, HACL2, HBEGF, HDGFL2, HDGFL3, HEBP2, HERC4, HERPUD1, HES4, HEXIM1, HEY1, HIF3A, HIGD1A, HIGD2A, HIKESHI, HINT1, HIPK2, HIVEP2, HLA-C, HMGA1, HMGA2, HMGB1, HMGN1, HMGN2, HMGN3, HNRNPA1, HNRNPA2B1, HNRNPA3, HNRNPD, HNRNPDL, HNRNPH1, HNRNPH3, HNRNPM, HNRNPR, HNRNPU, HOPX, HOXD10, HP1BP3, HPGD, HS2ST1, HS3ST1, HS3ST4, HS6ST2, HSP90AA1, HSP90AB1, HSPA5, HSPA8, HSPA9, HSPB8, HSPD1, HSPE1, HSPH1, IARS1, ICA1, ICE1, ICE2, ID1, ID2, ID3, ID4, IDH1, IER2, IER3, IER5, IER5L, IFNGR1, IFNGR2, IFRD1, IFT22, IFT57, IGDCC3, IGF1, IGF1R, IGF2, IGF2BP2, IGFBP2, IGFBP3, IGFBP4, IGFBP5, IGFBP6, IGFBP7, IGSF9, IKZF2, IL11, IL1A, IL1RAPL1, IL32, ILK, IMMP2L, INHBA, INPP4B, INPP5D, INTS11, INTS6, IQCJ-SCHIP1, IRF1, IRS1, IRS2, IRX3, IRX5, ISL1, ISYNA1, ITCH, ITGA2, ITGA3, ITGA6, ITGA8, ITGAV, ITGB4, ITGB6, ITGB8, ITM2B, ITM2C, ITPKC, ITSN1, IVL, JAG1, JAK1, JMJD1C, JPT1, JUN, JUNB, JUP, KALRN, KANSL1, KAT6B, KCMF1, KCND2, KCNG1, KCNH8, KCNMA1, KDELR1, KDELR3, KHDRBS2, KIAA0040, KIAA1217, KIAA1549L, KIF13A, KIF1A, KIF1B, KIF26B, KIF5B, KIFC3, KLF12, KLF4, KLF6, KLHL24, KLHL5, KLK6, KMT2A, KMT2E, KMT5B, KPNA2, KPNA4, KRT1, KRT13, KRT15, KRT17, KRT18, KRT19, KRT23, KRT5, KRT7, KRT8, LAMA3, LAMB1, LAMB3, LAMC1, LAMC2, LAMTOR4, LAPTM4B, LARGE1, LATS2, LAYN, LBH, LCP1, LDAF1, LDHA, LDHB, LDLRAD4, LGALS1, LGALS3, LGR4, LHFPL6, LIMA1, LIMCH1, LIMK2, LIMS1, LINGO2, LIPH, LMAN1, LMCD1, LMNA, LMO4, LMO7, LMTK2, LPCAT1, LPCAT2, LPIN2, LPP, LRATD1, LRFN5, LRMDA, LRP10, LRP1B, LRRC59, LRRC7, LRRFIP1, LRRFIP2, LRRTM4, LSAMP, LSM8, LSR, LTBP1, LTBP2, LTBP3, LTN1, LUC7L3, LUM, LURAP1L, LUZP2, LY6E, LYN, LYPD3, LYPD6B, LYPLA1, MACC1, MACF1, MACO1, MACROH2A2, MAFB, MAFF, MAGI1, MAGI2, MAL2, MALL, MAML2, MAML3, MAN1A1, MAN2A1, MANBA, MAP1B, MAP1LC3B, MAP2, MAP4, MAP4K4, MAP7, MAP7D1, MAPK10, MAPK13, MAPK3, MAPK8, MAPRE3, MARCKS, MARCKSL1, MARK1, MAST4, MATR3, MBD5, MBNL1, MBNL2, MBOAT7, MBP, MCC, MCOLN3, MCRIP1, MCUB, MDGA2, MDK, MDM2, MECOM, MED10, MEIS1, MEIS2, MEIS3, MESD, MEST, MET, METRNL, METTL21A, METTL26, MEX3A, MFGE8, MGST1, MGST2, MICAL2, MICAL3, MICOS10, MID1, MIF, MIMS2, MINDY2, MITF, MLC1, MLLT11, MLLT3, MLPH, MLXIP, MME, MMP10, MMP14, MMP16, MMP2, MMP7, MPPED2, MRPL57, MRTFA, MRTFB, MS4A7, MSI2, MT-ATP6, MT-CO2, MT-ND5, MT1G, MT1H, MT2A, MTHFD1L, MTHFD2, MTREX, MXD4, MXRA7, MYADM, MYBPC1, MYCL, MYDGF, MYEF2, MYH10, MYH14, MYH9, MYL12A, MYL9, MYLK, MYO10, MYO1B, MYO1D, MYO1E, MYO5A, MYO9B, MYOF, NAA38, NAALADL2, NACA, NALF1, NAP1L1, NASP, NAV2, NAV3, NBDY, NBEA, NBEAL1, NCAM1, NCBP3, NCCRP1, NCEH1, NCOA1, NCOA7, NDRG1, NDRG2, NDRG4, NDUFA11, NDUFAF8, NDUFB1, NDUFB8, NEBL, NECTIN1, NECTIN2, NECTIN3, NECTIN4, NEDD4L, NEDD8, NEDD9, NEK7, NENF, NES, NF1, NFAT5, NFATC2, NFIA, NFIB, NFKB1, NFKBIA, NFKBIZ, NGF, NHERF1, NHSL1, NIBAN1, NICOL1, NINJ1, NIPSNAP1, NIPSNAP2, NKAIN4, NLGN1, NLGN4Y, NLRP1, NME1, NME4, NONO, NOP10, NOP53, NOP56, NOTCH1, NPAS2, NPEPPS, NPM1, NPW, NPY, NPY1R, NR1D2, NR2F2, NR4A1, NR6A1, NRARP, NRDC, NREP, NRG1, NRG3, NRTN, NSD1, NSD3, NT5DC2, NT5E, NTN4, NUAK1, NUCKS1, NUCLEOLIN, NUDT3, NUDT4, NUFIP2, NUMA1, NUP210L, NWD2, NXN, OAZ1, OCIAD2, ODAPH, ODC1, OGA, OLFML3, OPTN, OSBPL10, OSBPL1A, OSBPL3, OSBPL8, OST4, OSTC, OXR1, OXSR1, P4HA1, P4HB, PABPC1, PABPN1, PAFAH1B3, PAG1, PAK2, PALLD, PAMR1, PAN3, PAPPA, PARD3, PARD3B, PARP1, PARP8, PATJ, PATZ1, PAWR, PAXX, PBX1, PCBD1, PCBP2, PCDH11X, PCDH15, PCDH7, PCDH9, PCM1, PCMT1, PCMTD2, PCNX1, PCNX2, PCSK1N, PDCD4, PDCD6, PDE10A, PDE1A, PDE1C, PDE4D, PDE7A, PDGFA, PDGFB, PDLIM1, PDLIM5, PDLIM7, PDS5B, PDXK, PDZRN3, PEAK1, PEBP1, PEG10, PELI1, PERP, PFDN2, PFDN5, PFN1, PGAM1, PGAP1, PGBD5, PGCKA1, PGK1, PGM5, PGRMC2, PHACTR2, PHACTR4, PHF14, PHF3, PHGR1, PHIP, PHLDA1, PHLDA2, PHLDA3, PHLDB2, PHPT1, PICALM, PIEZO1, PIEZO2, PIK3C2G, PIK3R1, PIK3R3, PIM1, PITPNC1, PITX2, PKIA, PKIB, PKM, PLA2G2F, PLAAT3, PLAGL1, PLAT, PLAUR, PLCG2, PLCXD3, PLD1, PLD3, PLEC, PLEKHA7, PLEKHG1, PLEKHO1, PLIN2, PLOD2, PLP2, PLPP1, PLPP2, PLPP3, PLPP4, PLS3, PLSCR1, PLXDC2, PLXNA2, PMAIP1, PMEPA1, PMF1, PNISR, PNN, PNRC1, PODXL, POF1B, POLR1D, POLR2J3, PON2, PPARG, PPDPF, PPFIBP1, PPM1B, PPM1L, PPP1CB, PPP1R12A, PPP1R13L, PPP1R15A, PPP1R15B, PPP1R18, PPP1R1B, PPP1R3B, PPP2CB, PPP2R2A, PPP2R2B, PPP3CA, PPP4R3A, PPP4R3B, PRAG1, PRDX1, PRDX2, PRDX4, PRDX5, PRDX6, PRICKLE1, PRKAR2B, PRKCA, PRKDC, PRKG1, PRKX, PRNP, PRP4K, PRPF38B, PRR9, PRRC2B, PRRG4, PRRX1, PRSS22, PRSS23, PRXL2A, PSAP, PSAT1, PSCA, PSIP1, PSMA1, PSMD14, PSMD2, PSME4, PTBP2, PTBP3, PTCH1, PTCHD4, PTEN, PTGES, PTGFRN, PTGR1, PTGS2, PTHLH, PTK2, PTK2B, PTMA, PTMS, PTN, PTP4A1, PTP4A2, PTPN13, PTPN14, PTPRB, PTPRD, PTPRE, PTPRG, PTPRK, PTPRM, PTPRR, PTPRZ1, PXDC1, PXDN, PYGL, QKI, QPRT, QSOX1, QTMAN, RAB11FIP1, RAB13, RAB1A, RAB25, RAB27B, RAB32, RAB34, RAB38, RAB3B, RAB5C, RAB5IF, RAB7A, RABAC1, RABGAP1L, RAC1, RACK1, RAD50, RAI14, RALA, RAMAC, RANGAP1, RAP1B, RAPGEF2, RASA2, RASAL2, RASGRF2, RASGRP1, RASSF1, RASSF8, RBBP4, RBM27, RBM3, RBM39, RBM47, RBMS1, RBMS3, RBMX, RBP1, RBPJ, RCAN2, RCC2, RCN1, RCN2, RDX, REEP5, REL, RELB, REN, RER1, RERE, REST, RETREG3, REV3L, REX1BD, RFX3, RGCC, RGS12, RGS17, RGS2, RGS6, RHCG, RHOB, RHOC, RHOD, RHOU, RHOV, RIMS1, RIMS2, RIPK2, RND3, RNF141, RNF149, RNF152, RNF217, RNF223, RNF38, ROBO1, ROBO2, ROCK1, ROCK2, ROMO1, ROR1, ROR2, RPL10, RPL10A, RPL11, RPL12, RPL13, RPL13A, RPL14, RPL15, RPL17, RPL18, RPL18A, RPL19, RPL21, RPL22, RPL23, RPL23A, RPL24, RPL26, RPL27A, RPL28, RPL29, RPL3, RPL30, RPL31, RPL32, RPL34, RPL35A, RPL36, RPL37, RPL37A, RPL39, RPL4, RPL41, RPL5, RPL6, RPL7, RPL7A, RPL8, RPL9, RPLP0, RPLP1, RPLP2, RPS10, RPS11, RPS12, RPS13, RPS14, RPS15, RPS15A, RPS16, RPS17, RPS18, RPS19, RPS2, RPS20, RPS23, RPS24, RPS25, RPS27, RPS27A, RPS27L, RPS28, RPS29, RPS3, RPS3A, RPS4X, RPS4Y1, RPS5, RPS6, RPS7, RPS8, RPS9, RPSA, RRAD, RRAS, RRAS2, RRBP1, RSF1, RSRC2, RSRP1, RTF2, RTKN2, RTL8A, RTL8C, RTN4, RTRAF, RUFY3, RUNX1, S100A10, S100A11, S100A13, S100A14, S100A16, S100A2, S100A4, S100A6, S100A8, S100A9, S100P, SAMD11, SAMD4A, SAMD9, SARAF, SAT1, SAT2, SATB1, SATB2, SBDS, SBF2, SBK1, SCCPDH, SCD, SCD5, SCEL, SCMH1, SCP2, SCPEP1, SDC1, SDC2, SDC4, SDK1, SEC11C, SEC24D, SEC31A, SELENOF, SELENOH, SELENOK, SELENOP, SELENOS, SELENOT, SELENOW, SEM1, SEMA3A, SEMA3C, SEMA3D, SEMA3F, SEMA5A, SEMA6A, SEMA6D, SERF2, SERINC2, SERINC5, SERP1, SERPINA1, SERPINB1, SERPINB7, SERPINE1, SERPINE2, SERPINH1, SERTAD1, SESN2, SESN3, SET, SETBP1, SEZ6L2, SF3B6, SFMBT2, SFN, SFRP1, SGMS2, SGPL1, SH3BGRL3, SH3BP4, SH3BP5, SH3D19, SH3KBP1, SH3RF1, SH3YL1, SHANK2, SHROOM3, SIK3, SINHCAF, SIPA1L1, SIPA1L3, SKIL, SKP1, SLC12A2, SLC12A6, SLC16A1, SLC16A3, SLC17A5, SLC1A3, SLC1A5, SLC20A2, SLC24A3, SLC25A6, SLC2A1, SLC2A13, SLC2A3, SLC35E2B, SLC38A1, SLC38A2, SLC39A10, SLC39A11, SLC39A2, SLC3A2, SLC44A5, SLC52A2, SLC7A1, SLC7A5, SLC7A8, SLFN5, SLIT2, SLIT3, SLITRK6, SLMAP, SMAD3, SMAD5, SMAGP, SMARCC1, SMARCE1, SMDT1, SMG1, SMIM22, SMIM26, SMIM5, SMIM7, SMURF1, SMURF2, SMYD3, SNCA, SNCAIP, SNCG, SNRPN, SNU13, SNX25, SNX9, SOD3, SORCS1, SORL1, SOX11, SOX2, SOX4, SOX6, SOX9, SPARC, SPATS2, SPATS2L, SPCS3, SPINK1, SPINT1, SPINT2, SPOCK1, SPOCK3, SPP1, SPRR1B, SPRR2D, SPRR2F, SPRR3, SPRY1, SPTAN1, SPTBN1, SPTLC3, SPTSSB, SQSTM1, SREK1IP1, SRGAP1, SRP9, SRSF1, SRSF2, SRSF3, SRSF8, SRSF9, SSBP2, SSBP3, SSH2, SSR4, ST13, ST3GAL4, ST3GAL6, ST6GAL1, ST6GAL2, ST7, ST8SIA6, STAG1, STC2, STK10, STK17A, STK17B, STK26, STMN1, STMN3, STMP1, STON2, STRBP, STXBP5, SULF1, SULF2, SULT1C4, SULT1E1, SUMO2, SVBP, SVIL, SYNE1, SYNE2, SYNGR1, SYNGR2, SYT1, SYT4, SYTL1, SYTL2, TAC3, TACSTD2, TAF1D, TAF7, TAF9, TAFA2, TAGLN, TAGLN2, TALDO1, TANC2, TARDBP, TARS1, TBC1D22A, TBC1D9, TBL1XR1, TBX3, TCAF1, TCEA1, TCEAL8, TCEAL9, TCF12, TCF4, TCF7L1, TCIM, TEAD2, TENM3, TENT5A, TERF2IP, TES, TFAP2A, TFDP2, TFF1, TFF3, TFPI, TFPI2, TGFB1, TGFB1I1, TGFB2, TGFBI, TGFBR2, TGIF2, TGM2, THBS1, THRB, THSD4, THSD7A, TIA1, TIAM1, TIAM2, TIGAR, TIMP1, TIMP2, TIMP3, TINAGL1, TLE1, TLE2, TLE4, TLE5, TM7SF2, TMBIM1, TMBIM6, TMCC1, TMED3, TMED9, TMEM106B, TMEM117, TMEM141, TMEM147, TMEM14B, TMEM165, TMEM167A, TMEM238, TMEM256, TMEM258, TMEM263, TMEM40, TMEM45B, TMEM54, TMEM65, TMEM98, TMOD3, TMPO, TMPRSS11E, TMPRSS2, TMSB10, TMSB4X, TMT1A, TNC, TNFAIP3, TNFAIP8, TNFRSF10B, TNFRSF10D, TNFRSF12A, TNFRSF21, TNFSF10, TNIK, TNNT3, TNRC6B, TNS3, TOM1L2, TOMM7, TOP1, TOP2B, TOX, TOX3, TP53I3, TP63, TPBG, TPI1, TPM1, TPM2, TPM4, TPST1, TPT1, TRA2B, TRAM1, TRAPPC1, TRAPPC9, TRIB1, TRIB2, TRIB3, TRIM29, TRIM8, TRIO, TRIR, TRNP1, TRPS1, TSC22D2, TSHZ2, TSPAN1, TSPAN13, TSPAN3, TSTD1, TTC3, TTC9, TTR, TTYH1, TUBA1A, TUBA1C, TUBB2A, TUBB2B, TUBB4B, TUBB6, TUFT1, TUG1, TULP4, TUSC3, TUT4, TUT7, TXN, TXNIP, TXNRD1, U2AF1, UACA, UBA52, UBALD2, UBASH3B, UBC, UBE2D3, UBE2E2, UBE2E3, UBE2J1, UBE2S, UBE4B, UBL3, UBTF, UCHL1, UCP2, UFD1, UGCG, UGT2B4, UNC5B, UPK1A, UPK1B, UPK2, UPK3A, UPK3B, UPP1, UQCR10, UQCR11, UQCRB, USP22, USP34, USP36, USP47, USP53, UST, UTRN, VAMP2, VAMP8, VAV2, VAV3, VCAN, VCL, VDAC2, VGLL1, VGLL3, VIM, VIPR2, VMP1, VOPP1, VSIG2, VTCN1, VTI1A, VWA1, WAC, WAPL, WDFY3, WDR43, WDR83OS, WLS, WNT2, WNT5A, WNT5B, WNT6, WWC1, WWC2, WWOX, WWTR1, YIPF2, YPEL2, YTHDC1, YTHDF2, YWHAG, YWHAH, ZBTB20, ZBTB38, ZBTB44, ZC3H11A, ZC3H12A, ZDHHC14, ZDHHC20, ZEB2, ZFAND3, ZFP36, ZFP36L1, ZFP36L2, ZHX1, ZKSCAN1, ZMAT4, ZNF22, ZNF292, ZNF428, ZNF462, ZNF511, ZNF580, ZNF581, ZNF622, ZNF638, ZNF655, ZNF664, ZNF703, ZNF704, ZNF770, ZNF804A, ZNF83, ZSWIM6, ZYX
